Gene lists read by software from the paper's tables and supplementary files (Rummagene). Names were converted to human gene symbols, whatever the organism studied; row order is not kept.

Genes (24): ITGA10, ITGA11, ITGA2, ITGA3, ITGA4, ITGA5, ITGA6, ITGA7, ITGA8, ITGA9, ITGAD, ITGAE, ITGAL, ITGAM, ITGAV, ITGAX, ITGB1, ITGB2, ITGB3, ITGB4, ITGB5, ITGB6, ITGB7, ITGB8
Column: JO2020-8862228.nxml--ITGs_RNA-seq
Caption: associated with the expression of ITG genes was statistically analyzed in different cancer stages (**Table 2**)  Correlation between the expression of ITG genes and OS in GC patients at different clinical stagesITGA1 (none)Grade IIGrade IIIITGA2ITGA3ITGA4ITGA5ITGA6ITGA7ITGA8ITGA9ITGA10ITGA11ITGADITGAEITGALITGAMITGAVITGAXITGB1ITGB2ITGB3ITGB4ITGB5ITGB6ITGB7ITGB8

Paper: PMC7722456
